Paper: PMC12830896 (part 3 of 6)
Gene lists read by software from the paper's tables and supplementary files (Rummagene). Names were converted to human gene symbols, whatever the organism studied; row order is not kept.

Column: 41467_2025_67635_MOESM5_ESM.xlsx-Figure_3N_left-gene
Genes (2313): LAMTOR2 BRINP1 TIPARP SSBP2 SLC8A1 SEMA3C ZRANB2 ANKRD26 RPS3A TNKS2 EPC1 ZNF254 PPIB TPGS1 GOLGA4 SRGAP3 DGCR6L ATP5F1D TRMT112 PNISR USP24 AGO3 USP33 LSAMP CCNC DCAF8 TIMP1 TLCD4 ZFYVE16 ZMPSTE24 PRORP SETX C2CD4B RTL8C HCFC1R1 APBB2 LRP6 TTC3 UQCC2 KCNB2 ANKFY1 ZNF518A SNX7 C1GALT1 SSU72 CREB3L2 PFDN5 FAM174C PUM2 ECH1 HMGA1 FNIP2 SBF2 MOB1B ARFGEF3 PPP4R3A SLF2 RTN4 USP10 KMT5B CAPZA2 MRPL17 DLG1 KATNBL1 AP3D1 FGF12 VAV2 PLCL1 NICOL1 NPTN SEMA6A DHRS7 PDIA3 TAF1D ROBO1 PCDHA1 UBB CAPNS1 PLPPR2 CLCN3 PDE10A CASTOR2 NDRG1 RPS3 TERF2IP B2M DKK3 MTREX AFF3 ACTG1 KRR1 STK10 VPS36 ALS2 EBF1 DNAJC13 NEFL ABCA1 LHFPL6 PRKCE TTC19 GSTA4 VAMP2 PSMA7 NKAIN3 GALK2 PBRM1 SERPINA1 AKAP9 CMTM8 PALLD MDH2 MRTFA PLCL2 ZEB1 RAB27A SPIRE1 SERF2 SLC36A4 SVIP TBC1D1 STMN1 FIBP MBTD1 DCXR GIT2 MBD2 RPAP2 ANKRD12 SPAG16 RPL36A FGD4 DENND4A DNAJB1 VPS45 MRPL1 RDH11 RPS8 SEMA5B OOEP C1QL1 RAB10 SLC6A2 TUBB ASH1L RNASEH2C SLC16A12 SEMA3A COX6B1 RPSA MAPK8IP3 SH3BGRL R3HDM2 ALKBH5 NDUFB10 SPINT1 COMMD10 GPC3 ANKS1A APPBP2 H2AJ MLXIPL RO60 LAMP2 SPATS2L CHD7 CSRNP3 UNC79 GRIA3 PAPPA2 SH3YL1 GMDS REEP1 MT-ND6 HNF4A DYNLRB1 UBTD2 AMBP ATP13A3 SESTD1 UQCRQ CLASRP TMEM132B TERF1 TMOD1 NDUFA2 YLPM1 PLPPR1 SORCS1 PSME2 MACROH2A1 PRKCA COG5 MT-CYB ATP6V0D1 FRS2 ATP6V0B HERC2 RALYL ATRNL1 SLC38A4 KIAA1328 EIF6 DENND4C EML2 PSMC6 RPL5 NME4 GALNT14 ECPAS PAPSS2 SCRN1 PCCA LARP4 SEC61B SPG11 C2CD5 TVP23C-CDRT4 NEBL ACACA TXNL4A NME1 IGF2BP3 IGF1R GDAP1 MT1F MRPL55 ACAP3 DCAF6 SIPA1L3 TASOR2 HNRNPA1 SAMD12 GNAI1 RAP1GAP2 ULK4 RFX3 EIF4A1 ELMO1 MYCBP2 GPR137B SIK3 IQGAP2 LGALS3BP LOXL4 XKR6 GIPR DNAAF9 SPECC1 KSR2 TRAPPC12 ATP6V0E2 EPB41L5 ATAD2B MGAT4A ASCC3 EML5 CCDC88A APEH TIMM13 CANX SUCO PRDX2 INS-IGF2 CSNK2B TRIP12 GPD2 RPL10 SCP2 SYT14 TMX1 ARF1 KCNK13 ABCG1 MAP1B UBA52 ABCC5 FASTKD1 RNF4 NUFIP2 GCHFR SCARB1 PHACTR2 TTC7B CLGN ARNT2 RPLP1 NOP53 ARHGEF11 PPDPF HS6ST2 PNPLA7 RPL29 KAT6B FOXK2 CTIF LARGE1 PSENEN TET3 MT1X KDM4B H2AC25 ST6GAL1 CPSF2 CDH1 HDAC9 REPS1 MAPK10 CCDC88C GCK ZCCHC7 ST3GAL2 FRY SAMSN1 HS2ST1 FASN ZNF608 ENPP1 EFNA5 PCNX1 RNF38 USP9Y NIPBL HCN1 SEM1 RSRP1 AKAP13 IFI27L2 TSPAN5 PSAP TRAPPC9 GRIN2A NEK7 ERBB3 ASIC1 SELENOH ISG15 RPL10A NDUFB8 CTBP2 KAT6A SUCLA2 DYNLT1 SCAMP5 MORF4L1 GSTM3 TBL1XR1 RPL32 EYS TIMM17B DGKB GRB10 NHSL1 PIK3CB CLASP1 PPM1H ITSN2 U2SURP UBC RPS6KC1 CNPY2 PPL TMEM135 OSBPL9 ARHGEF28 SLC9D1 D2HGDH BNIP3L KIAA1671 RPL37A FAT3 CACNA1B LRP1B HOOK2 MT-ND3 MAP3K15 MGA FNBP4 CXCR4 MKLN1 PRKAG2 ANAPC11 MTMR3 RALGAPA1 FAM171B KIF1A ZRANB3 PHTF2 PBXIP1 PITPNC1 DNM2 VWA5B2 MAML3 PDS5A DPP10 ARMH4 ANKRD36 GLYR1 PRKD1 RPL17 ARFIP1 CTNND2 LIPA BEX3 H3-3A GUK1 USP47 ATF7IP2 SENP6 PLCE1 CLTB SVIL SEMA5A KLF12 RNF220 MICAL3 FUCA2 RGL3 CPD TAF10 WDR44 SAT1 TMEM59L RABGAP1 TUBA1B CIRBP RPL23 MAGT1 UQCR10 POLR2I PROX1 MT1G RPL38 EML4 KIF5C COBL SLC20A2 MEMO1 CSGALNACT1 GAMT MRPL53 RAB3GAP2 CHD1 FDFT1 BRAF CPT1A CAPZA1 UBE2E3 CDC14B COX6C DYM PSMA1 NR3C2 CEP350 COX7C MLLT10 IAPP ECHS1 CLTC PIK3C2B SCYL2 TMEM131L RPS21 UCP2 CCDC124 PGCKA1 PLPPR5 TXNDC11 TBC1D19 COPS2 ETFRF1 FAU PSMB5 YBX1 SPTBN2 TMEM132D ARHGDIA SDAD1 PDLIM5 DOCK10 STIM1 SEC14L5 DNAJC6 RPS6 ELOVL6 NDUFA6 STAG1 CUL4A GALNT1 CACNA2D3 SEC22A CRHR2 ARMC8 FAM120B TCEAL4 TBCA UGGT2 ANKRD36C AGT CDH12 NDUFB7 UVRAG WSB1 TRPM7 MT-ATP6 SRCIN1 SGCE NHS PSMB6 DPP4 ZNF407 RBM6 MCTP2 ARHGEF7 GNAO1 EHMT1 RAB5A FSTL5 COX6A1 NHP2 TMEM181 ZBTB16 STK33 LARP1B ZSWIM8 CRTAC1 WAPL TMEM33 FSD1L EPS15 SQLE PDZD2 MIA2 ROR1 SF3B5 MRPL34 ENO1 FAM135A SNX29 TLK2 BPTF HACD2 MTCH2 SRSF11 NOP10 GYG1 EEF2 SOX5 ERBB4 RPL28 RPH3AL ELAPOR2 LDAH AGAP1 TBC1D22A TANK FIP1L1 SPIDR DRC8 ATP5MJ BCL2L1 ATP5MC3 ALG11 NEGR1 MAN1A2 MT-ATP8 ARHGAP32 SENP5 RETREG2 NME1-NME2 ZNF44 BRK1 CD82 PCDH20 KRT19 RPL21 FBXL17 NLRP1 AGPAT1 ARHGAP12 PHLDB2 PSMD8 ATAD1 RPS25 ARHGEF10L PDZK1 SIM1 FUT8 UNC13B ZNF721 ECEL1 RNF111 ROCK1 COP1 ME2 VLDLR MSH3 STT3B GPX4 CHD4 NME3 MAPK8 CDKAL1 RUNX1T1 C14orf132 TPTEP2-CSNK1E ABHD3 ENTPD3 SPOCK3 DNAJB14 SYNE1 PHF21A LAMTOR1 PDE3B CHKA HIF1A RAI2 CNIH1 INA TNFRSF21 ZMIZ1 TRIP11 ATRN RMDN1 TRANK1 TM9SF2 MAU2 CXXC5 TMED5 PKP2 KIF5B GAPDH SH3D19 COX14 FOXJ3 TCAIM ABCC1 ELOVL5 RPS26 RFX6 PACS1 YIPF3 STK39 RPL6 PPIP5K2 PLPPR4 SELENOW ELOB MTSS1 TLE1 ARF4 ANKRD13C UBAC2 HLCS ETV1 SLC22A17 ERC1 CARMIL1 GALNT13 CDC42BPA ZNF292 DCAF13 RNF7 SCG2 BTRC NDUFS5 PDIA5 PDCD10 CBFA2T2 COX5A CD2AP ZNF654 NBEA NUDC CCNH TMSB10 ARAP1 EIF4G1 RHBDD2 ATRX HECTD1 SAMD5 SSR4 GULP1 STIM2 CHD9 LRCH3 KDM2A HADHB NDUFS6 POLD2 PCSK1N GPHN ANKH ZNF33A SMAD2 HIVEP3 DSCAML1 LMBRD1 SLC30A7 TMEM245 IL6R MYEF2 MED12L TMEM141 DIP2C MAP1A RAPH1 TOGARAM1 ARL2 PHTF1 TMEM131 PITPNM2 ST6GALNAC3 MAPKAPK2 ADAM10 FTO MVB12B GCLC CD36 NENF RPL17-C18orf32 TRAPPC8 HS3ST4 MRPL12 TARBP1 LDHB MED27 EIF3G ARIH1 RPL35 RPS28 PDE9A BRWD1 CPEB3 FAF2 WWOX LAMTOR4 NETO1 TPST1 CSPP1 SSH1 CACNA2D2 PARVB PDSS2 ABCA7 ERO1A ZC3H7A DHX15 REV1 MAGI3 CAT CSRP1 ABL1 TYW1B ITPR2 PTMA RBX1 UBE2D3 BTBD7 WDR7 CDHR3 KCNH1 STRN3 MIER1 RPL26 SCAMP1 RPS13 ELAVL2 NRXN1 POLR2J EP400 FNBP1 MRPL20 TUBA1A TAF3 CDK12 FOXP1 SEC24D PODXL2 SRP14 CBLN1 MBOAT2 TMEM123 BMPR1A MYRF DCUN1D1 GRIK1 RGS17 C11orf98 MBD5 CBX6 KSR1 POLD4 BOD1L1 WDR20 RAC1 BMP2K SCMH1 TRPC4 CTNND1 PRDX1 PHIP CDK5RAP1 TRRAP TASOR TUT7 NDUFA3 RALGPS1 PRKACB NSD2 BIVM-ERCC5 ADCY1 IQGAP1 SS18 DPP6 CRYBA2 TIAM1 BTAF1 SST AURKAIP1 PKN2 SPRED2 AEBP2 OFD1 LDB2 NINL CENATAC DOP1A FXR1 TPR CEP112 GRIN3A PTPN3 RPS2 MT-ND4L MCUB SP3 FBXO34 CAPN2 RPS16 RPL19 RPRD2 RPL7 RPL13 TTC39C GPATCH2 CCPG1 RNASEK FIS1 VPS50 MIF ZBTB38 MRPS21 RPS15A SEC24B NAXE TENM2 DSP COX5B IBTK ERO1B PHYHIPL LINGO2 STXBP5 PDK4 FBXL4 PPP6R3 MRPL41 ITSN1 ARX HDLBP JTB SPPL2A RPL23A MBNL1 STK4 RPL39 EIF4EBP1 NONO ATXN2 BUD31 COPE REV3L TDP2 OSBPL6 IPO7 OSBP2 ZMYM2 PLCB4 CLOCK EXOC4 EEF1G RPS24 BRWD3 SOD1 DTNBP1 LMO1 TBC1D15 SECISBP2L AK3 RB1 SUGP2 PGLS SNX25 MON2 RPL31 FARS2 CDK13 NXN CDK8 APRT KCTD3 RABEP1 TET2 ISCU NEDD4L MACF1 CUX1 SLC35F3 LMO2 RALGAPB SLC25A29 IMMP1L SNAP91 AFF1 TM9SF3 PSMD2 IQSEC1 EDF1 SNX4 LPIN2 BTBD9 SCN7A NDUFB2 PRICKLE2 DNAJC3 PDE4B PLXDC2 ANKRD6 CDC27 EPS8L2 RAPGEF1 UQCRFS1 MAPK8IP2 ATOX1 GLIS3 SOS1 HLA-C PGR NPHS1 HDGF CD302 ASPH RAPGEF6 RGS9 TTC8 DOCK1 NARS2 SASH1 MYDGF TMEM164 MFSD6 UBE2E2 FAM168A MEIS2 PIKFYVE PRUNE2 PFN1 SUMF1 CCDC91 ESCO1 MCFD2 MLLT3 ADAMTS5 STT3A ANK3 UNC80 RNF187 HDAC4 ARHGAP6 PDK3 GABARAP PSMB3 RNF13 LMBR1 NPC2 GTF3C6 FOXP2 CCSER2 DAPK1 RC3H1 USP8 APBB1 AK1 EIF4G3 RBM26 DNAJC12 MCPH1 FYTTD1 NCAM1 AFDN CHIC2 ASXL1 STXBP4 FBXW8 USP48 CFL1 CFC1 SCLT1 COX4I1 SMYD3 MOSMO DHX32 CHCHD10 RPS4Y1 AP2M1 GPC6 CCNI ABCC6 DNAJC10 CERT1 PPP2R1A LRBA RPS5 CDC50A ADCY2 SNRPC HNF4G NRXN2 NDUFA11 INTS6 ZBTB20 EIF2AK2 ERBIN PPP1R17 NTNG2 NDST1 KAT2B BEX2 SUPT3H KCTD8 UBE2M ADAMTSL1 AKT3 NAA15 GNA11 HSPA8 SMG1 CCNL2 ZNF431 BBLN SCOC COG6 NFATC3 RPS14 HNRNPH1 TMEM208 BRI3 ENOSF1 FTH1 LMO7 ADK ZNF503 REEP3 ZNF462 TOM1L1 JAK2 CLU HEATR5B ISL1 ARMCX5-GPRASP2 ARFGEF1 CTNNBL1 CTTNBP2 ACBD6 STUB1 ACADM PELI2 ATE1 APOC3 ASB3 COQ8A NEO1 OPCML RICTOR PEG10 RPS6KB1 SLC43A2 BCAM ERP44 EXOC7 REX1BD PARK7 GLUD1 ASXL2 VPS54 LDLRAD3 SLC24A3 CHRNA3 APBA1 ARHGAP26 ITPR1 JAZF1 METTL26 GADD45GIP1 ARID1B EEF1A2 HERC4 TOP6BL DNM1L FBXL20 MTMR7 STAU2 FRMPD4 LRRFIP2 BANF1 RPL35A PIAS1 LRFN2 CLCN4 EPM2AIP1 VCL NCOA2 POLR2J3 SSNA1 UQCR11 RPS9 SNX1 KCNMB2 XPO1 BRD10 RSPRY1 NCOA3 PCDH10 BEX1 RNF216 LPAR1 CHRM3 LAMC1 TRIM28 YWHAE QPCT DLD PDE4D SET ZNF195 ANKRD10 RPS6KA3 API5 COBLL1 MYO9A NT5C2 C2CD4A MMP16 RPS10-NUDT3 PHF3 FAAH2 KCNK1 RPS27A MSRA ARL17B C1orf122 OXTR ORC4 PNKD KRTCAP2 ADGRG4 DYNLL1 YEATS2 GDI1 PTPRN RGS6 TMEM178B GRB14 IDI1 HYCC1 WTAP PEAK1 PTPRN2 RNF128 TUBB2B PCNX2 PPP3CA ATG10 TRAF3 SYT1 GRIK2 HSP90AB1 EDEM3 QPRT DDC CALU MANBA ROCK2 CADPS MECP2 NCOA1 NCOR1 AP3S1 ARHGAP10 SLC30A9 WDR59 VWA8 MT-CO1 TCF12 OLA1 GAST MT-CO2 LDB3 DENND5B KANK1 ETV6 GUCY1A2 AGPAT5 SPAST MRPL14 VIM MAMLD1 NLK PTPRT PCBD1 HACD3 PAM TMOD3 CDH2 ACAD10 BASP1 TBCK TYW1 SIL1 PRKACA AACS UHMK1 RYR1 SLC25A33 CRTC3 SYNJ2 PSD3 HSP90AA1 CLCN5 UBR1 KLHL20 KLHL29 NRIP1 PEX5L PPP4R3B MPHOSPH9 BCAR3 EEA1 C2orf42 WDR70 COPB1 PGAM1 JMJD1C VPS13A TRAM1 RAI1 CELF1 EIF1 NKAIN2 MZT2B PIBF1 AHCYL2 CAMK2D CDH4 SMIM29 ZNF395 MED13L RBM5 MCM3AP TRIM24 FTCD MAGI1 CAPRIN2 WDR26 ROBO2 BBS9 SLC2A13 RPL8 AP3B1 TTC28 HERPUD2 NFKB1 ATP8B1 SMG6 RPL15 SHOC2 COMMD6 ZFC3H1 UBE3D MEF2A RFX7 RPL36 DRAP1 NDUFS8 EFR3A ZMYND11 SGPL1 EEF1B2 ATG5 ATM GAS2L3 HSDL2 SCRN3 GCNT1 DOCK6 NR6A1 RAP1GDS1 STAT1 PTOV1 FAM20A XYLT1 GSK3B VPS13D ATP6V1F TRMT11 RACK1 RAPGEF4 DOCK9 ZNHIT1 LRRC1 IGDCC3 PPP1CB CDIN1 TTN SDCBP TEX2 AP2S1 SLC23A2 MGST1 RPL37 TP53INP1 HOOK3 RIMS1 CASR ANO6 DMXL2 MFSD1 CELF2 SLIRP RPL24 RPL13A CHST9 MT-ND5 TPI1 LAMB1 ROMO1 KIF1B SUSD4 PBX3 NOSIP SNTG1 EP300 MAGI2 CADPS2 INVS FBXO11 RPL41 NHERF1 NACA TIAM2 FAM50A CREBL2 FMNL2 CXCL14 NT5DC1 HMBOX1 SLC35F4 MYO16 ATP2B1 ESYT2 AGPAT3 CPE RPLP2 ZSWIM5 ADGRV1 FOXN2 GLRX3 ATP11A PJA2 DZIP3 TOMM7 ITGB1 CBR1 ZZEF1 SHLD2 KRT18 LYST TBC1D4 SLC35G2 LNPEP NEXMIF RIN2 SNX14 RGS7 CACNB2 HECW1 FGF14 MYL6B WDR33 ANKHD1 HERC1 SMAD9 RPL27A TALDO1 CCT3 VTN TM9SF4 MROH1 PRKRIP1 H1-10 ARID4B ETFDH OTULINL CMTM6 MTCH1 UQCRH CBFB ERCC1 CCDC7 ATP2C1 ACTR3 RASA1 PAX6 IMPA2 DIAPH2 KALRN ATF7IP GPC5 COX10 COA1 SSH2 BLTP3A MGAT5 N4BP1 EIF1AY SUPT4H1 R3HDM1 TASP1 P4HTM ZNF451 TBC1D5 ARHGAP5 SDHD HSBP1 LRPPRC SCFD1 UTY SLC25A24 UBE2S ANPEP ERCC6L2 DNAJB9 ERGIC2 NLGN4Y RPS4X ITFG1 IFI6 KCNMA1 SLC35F5 ADNP ATP6AP2 PSMB7 UTRN RYR2 TMED7 CERS6 QRICH1 LMAN1 DCTN1 ATP5IF1 VAT1 SEC31A TMEM106B CIAO2B SORBS2 SPINT2 ELAVL4 UBE3A SH3GL2 TRPS1 NSD1 UBR3 CACNA1E SMIM35 UCHL1 SANBR RPS19 ABCA3 COX17 ZFAND3 GABARAPL2 MCU ATP5PF USP32 TCF20 TCERG1 HIPK3 RCOR1 BABAM2 MYO5B BLOC1S1 CACNA2D1 ATP9B PPP6R2 EHBP1 FOXK1 PPP1R12B TMEM132A SLC25A16 THSD7A RTN4RL1 ETNK1 ZDHHC17 CNNM2 NDUFV1 HECW2 TLK1 PLCXD3 SPECC1L RPS11 FUS PHC3 PTMS POLR2L TOX BIRC6 ARRB1 RAB1B KPNA5 PLXNA2 GOLGB1 CASK PTPRK CLEC16A RAB11FIP3 ITGA1 CDH8 SGCD TRIM33 EIF5A CACNA1D LAMTOR5 CD99L2 NME7 ATXN10 MIB1 WWP2 CCM2 TECPR1 RABGAP1L DLST N4BP2L2 CNOT10 KIAA0319L ELP4 DLK1 AGO2 PAPSS1 ENTREP2 S100PBP GIGYF2 DOCK4 CAPN7 JUND VCP CHMP2B RAPGEF2 PTPN9 SLC25A13 ARID5B GBF1 ALB GPR158 CADM1 TSGA10 STXBP1 STOX2 INPP4A SKIC3 DSCAM GLCCI1 SRSF4 ALCAM PSMB4 UBA6 FRYL TOX3 NDUFS7 EEF1D EIF2B3 ZFYVE9 FAM13B ARL5A ZNF609 VEGFB HS3ST5 SNRPB LYPLAL1 ACSL4 UBR4 ARID2 SLC60A2 NEFM CEP85L ATOSA STARD10 NVL PCGF5 FOCAD DOCK3 TMEM108 ALG5 VTI1A ST6GALNAC5 SACM1L RPS17 EIF3K LATS1 SNX13 MYH14 ZNF358 STAT5B TAOK1 FBXL5 NKTR CPNE4 RB1CC1 KRT10 MRPL27 ATP5MC1 GLCE XRN1 CSTPP1 KDM4C NDUFAF6 CERS4 CUL4B TFF3 STRBP TCEAL2 TLN2 PPP1R1A CDR2 ZNF703 CLTA DOK6 DAGLB ACER3 OPA1 TNRC6C NOL4 LPP PCDH11X PHPT1 SNRPD2 KLHDC2 SMDT1 NDUFA1 SLC49A4 CACNA1H STARD13 NEK1 EMC10 PFDN2 PLD3 ATG7 CPLANE1 FCHSD1 UIMC1 FYN EPCAM RPS19BP1 ANXA4 PPP1R21 KIAA0232 A1BG NRCAM GCNT2 NDUFC2-KCTD14 MARCKS COA8 MAN2A1 PCNT CLIP4 USP15 TSHZ2 PRSS23 RABAC1 NSMCE2 JUN MIA3 RPS15 PFKFB2 LRMDA SMOC1 SEC63 DCC TMEFF2 CTNNA2 TNKS DNMT3A MAP7 PHF20L1 SMARCA1 USP4 SLC30A8 ANKS1B TMSB4X NFAT5 GAP43 PIK3C2A LRCH1 RBMX GPBP1 NDUFB9 DST SNU13 ZMYND8 USO1 DROSHA RBM34 SERPINI1 GPX3 TUBA4A CABIN1 RCAN2 ALKBH7 TSPAN14 GTF2IRD1 FARP2 TRNP1 OXR1 GPS1 RLF SGSM1 SETD2 BICD1 PHB1 USP12 GAREM1 RPS7 CHGB ATF4 GNS COX8A FBXO28 UFL1 SMIM8 MRPL57 WRN TCEAL1 MT-ND4 GNAT3 VAV3 STC1 SMCHD1 ZNF780B ARHGEF12 PRKG1 TNS3 GRAMD2B ZDHHC14 NDUFA7 SOS2 SEPTIN9 GHR RNGTT DIP2B DLGAP4 TSPAN9 RBAK-RBAKDN RPS27 TBC1D32 PGAP1 YIF1A NDUFB11 ZHX3 C19orf53 MYO6 SEC24A RASGRF1 ATP2A3 POLK KCNH6 MRPS34 PCM1 KIF12 MT-CO3 TMCC1 ATP5MF KANSL1 TXNRD1 GNB2 RPL22 RPS18 RELCH SRPK2 SORT1 TAB2 GABBR2 CD59 LRP5 RBFOX1 DENND1A ACVR1C NDUFV2 EYA3 CAMKMT CLSTN3 RPL30 SNX17 SMURF1 SH3KBP1 SDK1 ACVR1 BACH1 TLE5 VEZT RPL18 KRT8 EPC2 CRADD BICRAL PVR ABCC8 CNTN4 JAKMIP2 NEDD8 CEP126 KCNH7 LYPLA1 PMVK VPS13C RUNDC3A DYNLL2 SUZ12 KMT2D ATP5F1A BAD DMXL1 MRPL28 ACSL3 MAPK3 COA3 ACTB EPB41L3 CNIH2 HEPACAM2 PIAS2 ZNF236 AKAP8L CRACD NUMB UMAD1 ARB2A ANKRD7 HIBCH FSIP2 GRIA4 TMEM236 DCTN3 MAP2K5 ATXN7L3B RAB3GAP1 PKM PALM2AKAP2 SFSWAP SOX13 COLQ ATP9A ABTB2 STXBP5L HS6ST3 CCSER1 ZNF346 MEAK7 APOB SFMBT2 ACACB PIK3R3 STMN2 PPA2 STX8 BLTP1 MTUS2 CAMK2N1 TP53BP2 ST8SIA3 UBR5 TJP1 VPS37A PI4KA CFAP20DC CBR4 MET SEC23A LCLAT1 CACNA1A TNRC6B CALM3 VPS8 TULP4 GARRE1 TMTC1 DPH6 RAP1A PTK2 MAPK4 RAPGEF5 MYO3A MAN1A1 VPS28 SNED1 BICDL1 HLA-A UBE2E1 RPL27 EML6 TXNDC16 STIP1 MT2A CD81 CHIC1 PRKD3 HGSNAT SREBF1 TMA7 TRIM23 ECHDC1 PRH1 SAMD4A BAZ2B ZNF638 CD164 ANK2 TAGLN2 PKIB COL26A1 RPL34 IDS UBAP1 COL27A1 PSPC1 EXOC2 NPAS3 ANO4 ADAMTS2 KIAA1549 CALB2 MRPL51 ABLIM1 STAG2 STAC SOX4 ZNF710 PTAR1 DCAF5 NAV3 RAB29 RPLP0 PCSK7 PIK3C3 FAR1 USP34 CD46 CHCHD2 RPS29 TTC14 AIG1 FBXO17 BDP1 SF3B2 LHFPL4 TSPEAR BSG FGF13 WDFY3 PIP4P2 PRR16 GOLM2 CDK19 ATP8A1 ZNF251 SLC44A1 DTNB CDH18 HSPB1 CALY ATP6V0E1 HOOK1 LRIG1 JPT1 GSE1 ZNF644 FNDC3A DACH1 CUL2 PKD1 HIGD1A CREBBP CLTCL1 PCBP1 DACH2 SCD MARK1 PTPN4 NCOA6 APPL2 RBM33 SPG7 SUPT20H ARMH1 PPIA WDR25 TENM3 AGTPBP1 PATJ CCAR1 MAP2K4 SEL1L SPOPL RPL12 NFASC PPP1R9A ISOC2 TAOK3 SLC6A6 ATG4B SLC7A2 APOA2 SSR1 PPM1E EPN2 TMEM256 SPINK1 PDE8A INSM1 CRK RPL9 TMEM196 SUCLG2 SIDT2 KCNK16 PHF20 HSD17B12 SENP7 CHM YPEL3 RPL3 FBXO10 PARM1 MICOS13 RNF130 PCLO DLG5 ACYP2 WDR37 PRDX5 SLC44A5 FEV TPD52 BLTP3B PTPRM DPP8 CRH RPL14 TNR KCNJ6 ARFGEF2 MICU2 OTUD7A KLHL2 ATP5MC2 RARS2 CDRT4 LSM4 PCBP2 SAMD3 BSN ASAP1 SV2B TPCN1 PRPSAP2 GCG GLG1 RPS20 GSTA1 RNF115 CACNA1C ANO10 SIPA1L1 TBC1D8 MCF2L PLXNC1 FHIT CRELD2 RPL36AL GALNT18 KCNH5 LIMA1 CPNE8 ABHD18 ATP5ME MARCKSL1 PCP4 PDZD8 CRTC1 CTPS2 PSMB1 PARP1 RAD17 COPS9 DDX24 GTF3C1 DAB1 FAAP20 SHTN1 PLEKHG1 MAP1LC3A RIMBP2 A1CF GOLM1 QSOX1 AMD1 EXOC5 LSM7 SCAND1 DUSP23 EPS15L1 FMN1 ABCA5 GRK5 MAP4K5 HIRA TTC17 SPTSSB DDT SC5D RORA ST18 PCDH7 TMEM266 DNAH14 PRKN CDC42SE2 AKAP11 MYO10 HIBADH DIP2A RPL4 SMC2 ABHD2 SLCO1A2 SLC25A39 EMB B3GALNT2 FKBP8 VPS53 CST3 MZT2A MCC KLHL22 ARMH3 ATR TMBIM6 NDUFAB1 KDM3B DAAM1 GC TPM1 RBM47 H3-3B ANKRD44 FAM193A SMYD2 DIS3L2 AGBL4 RAB28 STX12 DOP1B UNC5C SLC39A11 C12orf57 SMC5 SLC25A46 TRA2A ESRRG INS CHFR CDKN1C ABCD3 PRPF40A MAZ NECTIN3 AVL9 FIGN ACADSB ATF6 ITM2C MRTFB VKORC1 ATP5F1B KCTD12 EDARADD FBXL2 MRPL52 TMEM200A CNTNAP5 NDUFAF3 PARD3 RAB11B ELAPOR1 ADCY9 H1-2 RPTOR VPS13B ABTB3 UBL5 KIFC2 SCFD2 PPP2CB H1-0 LUC7L NDUFA13 ARL15 TRAPPC1 TMTC2 DYRK1A FAF1 PRICKLE1 SHPRH CNTN1 PPARA RIF1 DOCK5 CSTB PDE5A SCAF8 RPL18A VKORC1L1 S100A11 GRIP1 WASHC4 RPL7L1 SNRPD3 MT-ND2 PKD2 RPS10 MT1E IGFBP3 EXOC6B SLAIN2 SLC12A2 SETBP1 NF1 NUP210 OPHN1 XBP1 PIN1 COXFA4 CDK5R2 UBR2 ATP2B4 CD24 OSBPL8 USP40 SYNRG BCAS3 MGRN1 GBE1 SIPA1L2 ELF1 GLS SCN8A SCAPER UBE4A NRXN3 SDCCAG8 PICALM NFATC4 YAF2 HSPBP1 EVI5 LY6E CUTA ZC3H14 RPL7A SLC7A8 DGKG RPL11 CTSZ MAP3K2 DARS1 RPS23 TRIO RASAL2 ZMYM4 SGMS1 COX7A2 MLYCD ASS1 UBE2V2 ST3GAL5 CDON PLCB1 NDUFB4 ZNF516 ENOX1 HECTD4 OAZ1 RIMS2

Column: 41467_2025_67635_MOESM6_ESM.xlsx-Figure_5B-Unnamed_0
Genes (1209): ACTR2 PRUNE2 ZCCHC7 RABGAP1 PFDN5 ZNF518A RPL7 PALLD TRIP11 SETD2 CARMIL1 EDEM3 SLC26A3 PLCB1 MRPL43 TERF1 RBM25 DDC PLEKHM2 WLS SENP6 PTPRN USP47 PGR UNC79 GAS2L3 TRPM3 GIGYF2 HSP90B1 SIPA1L3 MED27 SEMA6A ABL2 ATP5F1C TMEM196 CSDE1 PKN2 CASTOR2 GLCE CALD1 TGFB2 GCC2 LINGO1 RPLP0 MT-ATP6 SLTM GPATCH8 LRRTM3 FNBP1L RPS10-NUDT3 PLCL1 IMMP1L RTL8A CTNNBIP1 KIF1B RELL1 SFSWAP KIF3A PDCD6IP ATP1B1 GAPDH FMN2 CLASP2 AP1G1 GPC5 DRC8 ELAPOR1 AVL9 DPYD RPS4Y1 THSD7A HECW2 SYNJ2 N4BP2L2 CSNK1A1 TOM1L1 PITPNB PDSS2 NKAIN3 HS2ST1 ARHGEF7 LSM10 PPP2R2A EBF1 CNIH2 MLEC MAP3K13 TTC3 TOX CTSZ RPS10 CFAP20DC NCOA2 MEMO1 RPS4X IBTK DNAJB14 MAGT1 SVIL YME1L1 NSD1 ULK4 CDH8 COBLL1 DCAF6 ETNK1 TMEM258 FXYD2 CTNNA3 MDM2 OST4 VEZT NEGR1 C18orf32 HUWE1 PCDH20 AKAP9 MAPKAP1 KPNA6 APP MBOAT2 NCOA1 TNKS2 PPP2R5E SLC30A9 MCFD2 GRIK2 DOK6 GUCY1A2 PHF21A SLC24A3 PRDX5 PSMB2 RPS3A PTPRT TCERG1 ATRX ANKRD6 ADCY2 LIMS1 BRI3BP ZNF207 MYO18A PTEN MDM4 OTULINL DSG2 NME4 NRXN1 AGAP1 CLSTN2 SCFD1 KIAA0319L CHD6 MTMR3 UBXN4 PRDX2 GRB10 JARID2 KCNT2 ITGA1 ALDH1A1 KLHL42 NKTR FHOD3 HNRNPA3 TRAPPC9 TRPS1 CDC42SE2 PPM1H SVOP PDE4DIP MTCH1 TMED10 RIMS2 ARID4B LARGE1 SMYD3 TOP6BL TMCC3 DST RPS6KA3 SESTD1 SQLE SAMD5 CRYBG3 DOP1B ACAP2 TMEM178B TMEM41B MAGI2 NDUFB9 HECTD4 NRCAM GMDS TMEM106B PPIA PNISR SHISAL2B SMAD9 PKIB RALGPS1 RPS9 H3-3A SGCD SLC16A12 CNKSR3 AP2B1 MAPK10 ARHGEF12 PAPSS1 YEATS2 PTPN11 HOOK3 GABRB3 KCTD12 RCOR3 ENPP2 GLS TMEM167A AP3B1 HACD2 EVI5 ROBO1 GRK3 C6orf89 MINDY3 CCSER1 CRTC1 PLXNC1 FARP1 PUM2 SEC14L1 DOCK1 TTN VPS50 FTL ST6GALNAC5 PDIA4 GTF2H5 ATF4 DPM3 PCSK1 PTPN4 NUCB2 ATP9A NLRP1 POGZ HIRA DACH2 USP34 CEP170 SOX6 GNS ERO1A LHFPL6 RAPGEF1 GRIA4 CHRNA5 MTMR7 RPL8 RGS6 COBL CDH1 MT-ATP8 ARFGEF3 TTC7B UGGT2 PROX1 GAPVD1 ADD1 DSCAM REV3L UNC5C HECW1 ANKHD1 RC3H1 BBS9 TMTC2 TMEM200A UNC13B MZT2B MTA3 PTS TMEM164 TMEM263 BRWD1 KMT2E CPLANE1 VPS37A TRIM44 CSRNP3 CREB5 TCF12 MBD5 CLIP1 PDE4D PRKN SSR3 ZNF254 PNN DPP10 RPL26 ZFAND3 EDARADD ZRANB1 ZMIZ1 CPE ASH1L ACVR1C FOXP1 PDX1 PRDX3 MANF MCU NEMF RANGAP1 PLCXD2 FTO IGF2BP2 LAMP2 PLPPR5 UBE2E2 GLUD1 NF1 DCAF7 FOXO3 DYM SCFD2 RANBP2 RPL6 PTP4A2 PTMS CAMKMT ATP2A2 AMACR TJP1 PNRC1 RPS23 SDK1 AKAP13 SEC24D PDE3B TBC1D4 PRR13 HS6ST2 YIPF5 PRKAG2 PIBF1 FBXW7 RSRC1 FNDC3B HECTD1 PCDH11X MAP4K4 C14orf132 RALGDS TBL1XR1 BRINP1 TBCA TNRC6B SPPL3 PHF3 ARGLU1 RALGAPA1 FGF14 TPM3 SEMA6D PDS5B IGF2BP3 ZNF638 SCARB1 MEIS2 MAPK14 PLCB4 DIP2C ELAVL2 ELF1 TPST1 NRXN3 EPS15 FABP5 RFX6 DDX6 CLOCK SLC6A2 OOEP PRKCA LRMDA MEST CAMK2N1 ENO1 BEX4 UBXN1 ASAP1 VDAC2 LRPPRC LPP CACNA1B PRH1 TBC1D22A VMP1 RGL1 ETFDH ABLIM1 PLK2 GAST HMGCR UBR5 EPC1 STX18 NTM COX5A ZNF644 AKT3 MRPL42 ARL15 SPTBN4 MFSD6 FAM135B FMNL2 TNR FRRS1L TENM4 RNF4 RPSA WSB1 VLDLR WRN GOLGB1 EIF4G1 VPS13C ZKSCAN1 PITPNC1 FOCAD SST PCMTD1 MT-ND5 LRCH3 DACH1 KIAA1549 RPS27L AFF1 SNX13 PYURF SCAF8 GPC3 RAB3B KCTD16 TMF1 TSPAN5 ITPR1 RABGAP1L TM9SF2 MGAT5 SEMA3C EPB41L5 REEP1 CASK SPIN1 ITPR2 LRPAP1 GLG1 SV2B SAMD4A NME1-NME2 STARD10 ZNF609 PRKDC HDAC4 DDX27 SCN8A JMJD1C MYCBP2 PCNX1 LINGO2 CYSTM1 DMXL1 CADPS MEF2A DYNC2I1 GALNT14 CACNA2D1 ARID1A RAP1GAP2 SREBF2 PCLO CHD7 CYP20A1 KDM6A RPL14 PSMB6 IREB2 TMEM181 SERPINI1 TENM3 RGS4 USP14 RNF114 CDK8 FBXL17 ETV1 XIAP MT-ND3 ASIC2 MIF ELP4 RERE TRAM1 MNAT1 AUTS2 RAPGEF2 PTPRG SMAD2 MT-CYB SPCS3 TPP1 OPCML SH3GL2 TPD52 DAPK1 MSMO1 ITGB1 TTC39C PPIB PIAS1 LYST CTNNA2 PRPF40A NASP APOB KIAA1958 DPP6 MT-CO1 GPR137B LSM14A FGF12 MAP2K2 RPL3 RACK1 TANC2 GRIN3A HIVEP3 MCRIP2 DLG1 ANKS1A COX7A2 TTC28 MACROD2 CDK13 BMPR2 FOXO1 MT-CO2 CHGA ZNF462 CHCHD10 ERO1B IAPP KIF5C AP3S2 NEFM TMEM245 FBXO42 CXCL14 COG5 RPS24 CDH4 COX7C WASHC2A HERC1 MSRB2 PQBP1 ATF2 GRIP1 MYH10 YLPM1 RASSF6 UGP2 VPS53 ENTREP2 CDON UVRAG PTK2 PLCXD3 RAB21 MTFR1 DCX RALGAPA2 MT-ND4 WARS1 RPL18 TMEM132B PPM1G TNFRSF21 VAV3 KCNK16 RAP1B ACVR1B AKAP12 ZDHHC14 LSAMP BDP1 CCT8 PAPSS2 NRG1 PARM1 RPLP1 HEPACAM2 SLC22A23 RBBP4 PTPN1 WWOX BCLAF1 DDX21 ASCC3 ABCC5 AAK1 SND1 BRD2 RPL17-C18orf32 RBM5 IRS2 CNOT2 PTPRN2 CSNK1G1 CPEB3 BRAF GAB2 STXBP1 RPL10 SRSF11 YIF1A NCAM1 VAPA RPS26 AEBP2 LOXL4 ZMYM4 NKAIN2 XBP1 OSBP MRPL22 EMC3 CDC73 KDM5B ACSL3 ZNF451 DSP TTC8 ATRNL1 DMAC1 TRIM23 DAAM1 NINL RPL38 DDX5 NICOL1 SYT14 ACACA KPNA4 HIPK3 B4GALT5 GFPT1 ZNF608 LDB2 MESD COG6 HCN1 CNOT4 SSBP2 MCC ARCN1 RAB14 PCDH7 PEX5L CPNE1 SLC35F3 RASAL2 ITM2B HNRNPR CNTNAP2 DAP ACTN4 MKLN1 NBR1 NDUFB2 FBXO11 KMT2C MT2A RAPGEF4 UTRN SH3D19 RGS7 TRIM2 TNRC18 FSTL5 PODXL PCCA MAPK1 MAP1B TMEM132D TBCK KAT6B VPS13B NDUFC2-KCTD14 PGRMC1 EPB41 RBM33 PRICKLE1 SETBP1 PPP2R5C SUMF1 LMX1B STON2 UBA1 PKD2 ACTB PAFAH1B3 HS6ST3 ECEL1 MAGED2 SLC3A2 TNPO1 PSD3 FGD4 CLCN3 GALNT13 CACNA2D3 MEGF9 DLG2 CHD2 SCAMP5 DNMT3A GRIK1 NRXN2 ROBO2 CHD9 TBC1D5 SGMS1 PDZD2 TMED9 BTBD7 PTPRD BLTP1 OXTR RNF187 HDAC9 RYR2 TBL1X CLASP1 BAALC ATOSA DENND1A WASF3 ZCCHC10 GBF1 DAB1 BCAP31 EHMT1 ARIH2 RALBP1 TMEM37 BMPR1A SNED1 RPL15 ZFYVE9 SIM1 NPTX2 PROC CYRIB INS GLRX3 UBE2H PCM1 IDS PELI2 PPFIA1 TASP1 SEMA3A NDUFB6 TXLNA PRKCE PAM IGF1R BAZ2B ATP6V1B2 VPS41 MT-ND2 FAM107B ABR EXOC4 TNS3 SCN3A MAN1A2 LARP4 GATAD2A AHCYL1 YTHDC1 MYEF2 RPRD2 DCXR SNRNP200 CRHR2 KLC1 NOP53 PKM RPS5 C1QL1 NBPF12 RB1CC1 NEDD4L JAZF1 GSTP1 ATP6V1H ABTB3 MAN2A1 ARHGEF9 CAPN2 BCKDHB KCNH7 NDUFAF3 PICALM UBR3 COX6B1 VTN UFM1 PDZRN3 BTG1 CIRBP EPRS1 CMTM8 ABCA5 SCAND1 NEBL SLC39A11 ZFR EPCAM MYT1L SGIP1 EIF5B SPINK1 RPS14 SEC63 PTBP2 SYNJ2BP CAPZA1 SBF2 VPS54 PLPPR4 SHTN1 WDFY3 NALF1 EP300 ALCAM FRMPD4 SPECC1L LAPTM4A DCC DENND4A PDZD8 ZNF395 PLS3 FRYL SFPQ SORBS2 TMEM108 CACUL1 C12orf75 CDH18 GALNT11 FEV DTNA PPDPF UBE2R2 MYO3A CCDC186 OSBPL9 ARMH4 CCPG1 PAFAH1B1 PCNX4 NCKAP5 INVS CASR FBXW11 PDE5A TMED4 CHST9 MICOS13 KCNH1 ANKRD17 MAP4K5 SCRN1 RAB6A ROCK2 BICDL1 CD2AP WBP11 CD24 CYB5A THOC7 SFMBT2 CMTM4 SLC35F5 SYNE1 NOL4 PSMD1 KPNA1 SLC30A8 CERS6 INPP1 FAU NR6A1 CCBE1 RPS6KC1 ARHGEF3 PDE4B HERC4 FUT8 SELENOT SLMAP PRMT2 ROCK1 VWA5B2 MRTFA PEAK1 STXBP5 ASIC1 TMOD3 LRBA FNIP2 ARHGAP6 SEPTIN2 ATP13A3 MON2 STT3B STAT1 DICER1 AGFG1 ANK2 BIRC6 RPL21 UBAC2 MT-ND1 CBFB ANO6 CAST CWC27 MATR3 PPP1CB PCP4 PPP6R3 TUSC3 UBE2D3 SUSD4 CAPRIN2 C2CD4B SLC44A1 DDX3X EFNA5 ARFGAP3 RNF8 MAML3 ARID1B MET ISL1 AFF4 C1orf21 KIAA1671 LNPEP COX6A1 PRP4K ASB3 TRIM33 RFX3 RPL23A FAT3 RGS9 PRPF8 ENOX1 PSPC1 MLXIPL SLC7A2 DYNLL2 RPL31 MT-ND4L PAFAH1B2 CLPTM1 MCTS1 CCT5 SRRM3 NCOA6 KCTD8 STXBP4 LPGAT1 DCTN3 NEXMIF CACNA1C ERLEC1 STAU2 RPL29 PPP3CA NPTN CACNB2 LMO2 LUC7L TENM2 GSK3B VPS13A JAKMIP2 INS-IGF2 SLC17A6 STK10 PPP1R9A B2M LYPLAL1 PAN3 NCALD PAK3 MYO6 CHODL SAR1B CTTNBP2 MAP2K4 MAL2 FOXP2 PRKRIP1 RAPGEF5 MECP2 MIER1 PTPRJ HERPUD2 ZEB1 EHBP1 SAMD3 OCIAD2 PITPNM2 SLC2A13 PDE8A DZIP3 SMARCA5 ACADM UBA52 CAPZB SMARCA2 PHIP MT1G RPS29 PRICKLE2 WDR82 HSD17B12 RPS25 ANP32A RNF128 NBEA XRCC5 UTY CDH2 ARPC1B RBM26 CD36 GPR158 PRDX6 PBX1 PPP1R12A CRYBA2 HIBCH NR3C1 CDKAL1 MACO1 FHIT GNAT3 ELL2 RPL28 EEF1G TMX4 HADHB LGR4 ARIH1 CPEB4 MACF1 XKR6 OGA ATF6 KLF12 MANBA R3HDM1 DNAH14 ZNF407 GRB2 TLK1 DENND5B GPHN HP1BP3 MAP3K2 PEG10 HOOK2 PLXNA2 WNK2 RAD23B CADM1 PDK3 BRI3 EIF2AK1 C5orf24 UBE4B ADAR AGTPBP1 CBX5 NDUFA7 NARS1 ABCF1 PARD3 CHKA MSI2 ADCY9 NRDC RAB3GAP1 RPL39 CNTN1 TTR NUMB BBX EMC6 MCF2L GRK5 NAP1L4 KIF2A TSHZ2 NOSIP GON4L LRRTM4 RASGEF1B MPP1 ADK DNAJC12 NCKAP1 RPL36A TASOR2 AMBP PDS5A RPS17 ABHD16A PAWR MT-CO3 TIAM1 ERBB4 RO60 DIP2B PNKD RPS27A PRKCB GRIA3 CCS SOX5 TRMT11 CTR9 PDK4 RPL18A ROMO1 PANK3 TEAD1 NUFIP2 CST3 CNTN4 BAG1 TMEM131 PHLDB2 M6PR PBX3 CSTPP1 KDM5A CKB RNF13 MAN1A1 PCSK2 GPX3 G3BP1 CDH12 RBFOX1 KCNB2 OXR1 PPL FOXN3 TXNDC12 ZC3HAV1 AFDN XPO1 TMED8 SPAG16 LMAN1 LRCH1 DIAPH2 RPS11 HS6ST1 SSR4 SREK1 SCAPER ASPH GPRIN3 PPP1R1A STAG2 MYO9A USP9X RDH11 SPATS2 CUL4A MIB1 HNRNPH1

Column: 41467_2025_67635_MOESM6_ESM.xlsx-Figure_5B-gene
Genes (762): GRK5 RPS9 PQBP1 CLIP1 PDS5B RPS6KA3 CCSER1 R3HDM1 RPLP0 RPL17-C18orf32 TMEM181 DPP6 OGA CCBE1 RPL26 LOXL4 CRTC1 SHISAL2B ENOX1 SREBF2 AFF4 DMAC1 MAML3 PAFAH1B1 CD36 BAZ2B ARID1B EPB41 GIGYF2 PLCB4 CSTPP1 PCDH7 INS-IGF2 PPP1R12A CDC73 TPD52 FHOD3 ERLEC1 CASR PPIA ACSL3 RAPGEF5 TRIM2 CDH2 CKB UBE2E2 SLC7A2 ATOSA JAKMIP2 ANKRD17 RYR2 PRKCA ATRX TMED9 RDH11 CTSZ PAN3 RPL23A MT-CYB TRPM3 SST CHD6 KIF5C EPS15 SLC39A11 EXOC4 DIAPH2 FOCAD CHD7 PEAK1 CLCN3 GATAD2A CADPS CYB5A RELL1 PRPF40A NKAIN2 AGTPBP1 MON2 ANK2 AEBP2 SLC24A3 DMXL1 BTG1 RPS5 GCC2 TNRC6B MRTFA DAPK1 PPP1R9A AKAP12 YEATS2 GRB10 PFDN5 CNOT4 ARHGEF7 ZCCHC7 LMO2 CDC42SE2 POGZ SLC35F5 UTY DOP1B BMPR2 SLC6A2 GRK3 RPL15 SNED1 MT-ND4L LDB2 HMGCR RPS25 EFNA5 GAST DZIP3 EP300 TXNDC12 RPL28 RPL38 PTBP2 AKT3 TMEM131 JARID2 MAPK10 MIB1 CLASP1 TMF1 ARHGEF3 ZFAND3 ARFGAP3 SETBP1 RPS24 HIBCH RFX3 COX5A SFMBT2 CDH1 FHIT SESTD1 ZKSCAN1 ATRNL1 MAN1A2 CAPZB RASSF6 TRIM44 SLC2A13 ASIC2 EIF5B MT-ND4 VAPA CTTNBP2 ABTB3 REV3L TTC3 FAU CAPN2 FBXL17 AVL9 PPP3CA SLC26A3 LRCH3 SRSF11 PSPC1 TMED4 STT3B RBM26 TMED8 KCNH7 FTO SEC24D NICOL1 CD24 BMPR1A SDK1 PCDH20 COBLL1 PRP4K KCNK16 SAMD3 KCNH1 HSP90B1 MAP2K4 SHTN1 VPS13C USP34 SIPA1L3 SCAF8 GRIK2 STXBP5 LARGE1 MT-ND1 PPIB NSD1 ERBB4 SGIP1 GOLGB1 KCNT2 MSI2 C18orf32 CAST MTMR7 FTL TMEM200A PCDH11X ZNF462 PPP2R2A CPNE1 SBF2 TERF1 PDE5A TRMT11 GPR158 WWOX SREK1 NRXN1 SYNE1 TENM2 FOXP2 C14orf132 VPS13A TCF12 PSMD1 ROBO2 IGF2BP3 TSHZ2 RALBP1 ARMH4 PDE8A RPL3 COG5 RAPGEF1 GAS2L3 TNFRSF21 FGF12 APOB TMEM37 NRCAM PEG10 ASCC3 GON4L SEC63 NME4 CRHR2 SVOP STAT1 AKAP13 DACH1 RPS11 FRMPD4 CNIH2 MTMR3 ALCAM YIPF5 ANKRD6 UBXN4 NR3C1 GSK3B ZDHHC14 COX7A2 MAL2 ETNK1 PSD3 UTRN FOXN3 ITGB1 RAP1GAP2 NR6A1 RGS9 C12orf75 SCFD2 LRBA TNR PDS5A SPAG16 EVI5 PRKAG2 ISL1 PDE3B PKN2 CDH4 LAMP2 KAT6B SLC44A1 RPSA TANC2 CPEB4 SQLE PTMS BBX CUL4A PGR PLPPR5 PAK3 PLCXD2 FRRS1L GRIN3A CNTNAP2 SYT14 RNF8 THSD7A DSCAM FGD4 SSBP2 ANKHD1 ARID4B SSR3 RPL10 ZNF609 XKR6 MEIS2 INVS ZEB1 CPE MT1G FBXO42 MYH10 VEZT FNIP2 TMCC3 UBE2D3 CTNNA3 SEMA6D CXCL14 RPRD2 FNBP1L PTPN4 SAMD4A CYSTM1 TTC28 DIP2C MT-CO2 MKLN1 ACTN4 ARID1A NLRP1 MAN2A1 GRIP1 KCTD16 IAPP SUMF1 RIMS2 CACNA2D3 TM9SF2 WDFY3 RPS14 OXTR HECTD4 RNF128 FAM135B PRUNE2 DCAF6 DST NOL4 MGAT5 UNC5C PIAS1 KIF1B SLC30A8 CBX5 HNRNPR NCOA6 GLG1 MT-ND5 SAMD5 ETFDH LPP HCN1 CPLANE1 MT-CO3 ARIH1 ASH1L PTPRN2 FARP1 DENND4A DYM TMEM178B NEDD4L SLC35F3 MSMO1 STAU2 RGS7 FSTL5 TCERG1 PLPPR4 MAPKAP1 UGP2 CADM1 JMJD1C NRG1 PLXNA2 GLS SOX6 ADK NEFM CDK8 MBOAT2 FBXW7 KIAA1958 PLCB1 SORBS2 TMEM132D GNS LGR4 SND1 CDON SGMS1 CAMKMT GAPDH RO60 MATR3 LMAN1 TMEM108 PCSK2 TBCK ANO6 HS6ST3 MT-ATP8 PROX1 PRKN GABRB3 PCCA FAT3 SLC17A6 EDARADD BICDL1 CDH18 XRCC5 DENND5B RPS27A RBFOX1 MACF1 RPLP1 SPATS2 PCSK1 LRRTM4 HIRA NF1 DACH2 IGF1R SEMA3A NBEA PTEN DLG2 RPL7 RPS23 AAK1 MT-ND2 FGF14 CREB5 PIBF1 HNRNPA3 PDE4B VMP1 HIPK3 MNAT1 BIRC6 DAAM1 B4GALT5 PARM1 TNKS2 RGS6 TMX4 CACNA1B OSBPL9 MAP2K2 ZMYM4 XBP1 ABLIM1 GALNT13 LYST RALGAPA1 ELL2 CACNA2D1 RPL29 PAM EBF1 SSR4 FBXO11 TMTC2 SETD2 MCF2L TEAD1 GLCE CACNA1C ZNF407 NCALD PRH1 FEV EPB41L5 MT-ATP6 RACK1 KMT2E TSPAN5 UBAC2 STXBP4 AUTS2 RABGAP1L ZFR TBC1D4 NKAIN3 BAALC DAB1 RBM25 KDM5B SGCD INS MDM4 CHGA TMEM164 ENTREP2 ROBO1 UNC13B RPL8 PRDX3 TENM4 MYO6 LSAMP INPP1 TBC1D5 YTHDC1 CDKAL1 NCKAP5 RB1CC1 PPP6R3 FMNL2 UGGT2 TNRC18 FMN2 NCOA2 ARFGEF3 NEXMIF THOC7 ARL15 DCC BRAF ZNF254 DOK6 MTA3 MCC PRICKLE2 RPL6 HS6ST1 ABL2 SPINK1 TTR TTC8 PHLDB2 RPL21 GRIA4 RANBP2 CNTN1 SYNJ2 SVIL RGS4 GLUD1 FOXO1 NPTX2 PCLO PRDX5 AKAP9 ELP4 MRPL42 ASB3 FXYD2 ERO1B PRKCB RPS17 GAB2 CDH12 STXBP1 ALDH1A1 ARHGEF12 NUCB2 TMED10 DSP STARD10 PDZRN3 NTM LUC7L DNAJC12 MBD5 GRIK1 PLXNC1 PAPSS2 PDIA4 ASIC1 TBCA DNMT3A PTPRJ PLCL1 CLSTN2 RAB14 HS6ST2 TIAM1 IDS ITGA1 YLPM1 ELAVL2 NALF1 MAGI2 VPS13B TENM3 CHST9 SEMA6A CARMIL1 PELI2 TTC7B PARD3 RERE AFDN VPS54 DPYD BRINP1 COG6 LRMDA CNKSR3 NOP53 ASAP1 RPL31 KCTD12 CHKA DPP10 CRYBA2 C2CD4B MYO9A ZCCHC10 RASGEF1B TMEM258 MAP1B N4BP2L2 TBL1XR1 C1orf21 ST6GALNAC5 MACROD2 SOX5 MT-ND3 AMBP DDX5 KCTD8 SLC16A12 SCAND1 MT-CO1 HECW1 ARHGAP6 RPL18 MAN1A1 CYRIB RPS6KC1 BRD2 COX7C VPS37A SMAD9 DICER1 SH3GL2 DDC ETV1 PDZD2 PBX3 PKIB CALD1 ADCY2 PRKCE DOCK1 YME1L1 CASK PLCXD3 CACNB2 SMARCA2 CSRNP3 MYO3A PEX5L ATP13A3 PDE4D ZNF608 NEBL MAPK14 LINGO2 CSDE1 RBM5 UBA52 C1QL1 HUWE1 LHFPL6 UBR3 NKTR ERO1A DIP2B VPS50 UFM1 GPHN PBX1 KPNA1 TRPS1 CPEB3 SMYD3 ULK4 RGL1 MAP4K5 VLDLR GPRIN3 PTPRD UVRAG SIM1 DLG1 RPL18A TUSC3 CDK13 TRAPPC9 OPCML FUT8 PTPRG KMT2C RBBP4 KCNB2 RNF4 CTNNA2 CAMK2N1 KIF2A PTK2 RALGAPA2 RAB3B EHBP1 HS2ST1 CACUL1 JAZF1 IMMP1L CD2AP RASAL2 ACTB TRIM23 KLF12 GRIA3 NEGR1 CDH8 NRXN3 CHODL EPCAM CLOCK UNC79 RABGAP1 NCAM1 TMEM132B CNTN4 CHD2 TOX TMEM263 PHF3 TMEM41B ASPH H3-3A RAP1B PPM1H CMTM8 ROCK2 ROCK1 PDX1 TGFB2 RC3H1 RAPGEF2 ACVR1C TNS3 PCP4
